Gene lists read by software from the paper's tables and supplementary files (Rummagene). Names were converted to human gene symbols, whatever the organism studied; row order is not kept.

Genes (2136): COCH, SERPINA4, FIS1, CNTNAP1, LAP3, MST1, CSF1, TMEM132B, PEA15, IGLL1, PLA2G15, PALM, NPC2, LAMA4, CORO1A, ANG, SOD2, FGL2, HAPLN2, UBE2K, OTUB1, CEMIP, LRRC4, FGG, PLD3, SIL1, CPPED1, VSTM2L, COL6A1, DPM3, ADAMDEC1, LCAT, PTPRN, SORT1, CEL, BIN1, TBCB, FAP, MMP19, TYRO3, HEG1, PRDX5, SNCG, GAL, DNER, PCSK2, DEFA1, CPXM1, C5, RBP4, EZR, CHID1, GAL3ST4, EEF2, ROBO2, SEZ6, UGGT1, CP, GLRX, VASP, GLA, KYAT1, RTN4RL2, COL4A1, PLBD2, RPS5, MDH2, CCN2, IFNAR1, CNTNAP5, PRADC1, PFN2, FBN1, PCP4, PSAT1, IGDCC4, PHPT1, RCSD1, HS6ST1, FAM20A, HSP90B1, APOM, CASP14, CSPG5, STX1A, GLIPR2, ADAMTS8, CDH18, NPEPPS, F13B, IVL, SMOC1, TOR1AIP2, FAM171B, SPON1, PPM1L, LTBP4, PCDHGA3, SEMA3G, CBLN3, PCDHAC2, TPST2, SERPINA7, SLC8A2, SCUBE1, TAGLN3, MAN1A2, PFDN5, OPCML, ST3GAL6, SLIT1, PCOLCE2, CTSO, NENF, C4BPA, GNB4, TNFRSF1A, HPX, SLC12A5, LAIR1, FREM1, APOA2, LOXL3, NPY, DYNLL2, MAN1B1, GNG2, CHI3L1, NOTUM, RNASE1, SPARC, C1R, JCHAIN, CRISPLD1, SEMA7A, C4B, DPP4, GAS6, PCSK5, FGF12, A2M, ENPP6, KRT78, TPM2, LAMP2, PPP1R7, ADAMTS1, SEMA6A, P3H1, UNC5A, HSPA2, PMCH, SFRP1, PHYHIPL, ZNF511-PRAP1, CAMK2A, PDCD6IP, CD302, GOLIM4, ROBO4, SEMA6D, RIDA, TAGLN2, TALDO1, SMPDL3B, JAM3, LAMB2, ALCAM, LRRC4C, MCFD2, ECE1, CD5L, NTNG1, ITGA7, HBB, PTPRO, PGRMC1, GOLM2, CRK, SLC4A10, LOXL1, COL16A1, EXTL3, F9, HLA-E, CORO1C, VGF, PSMA5, APOE, F10, DNAJB2, SERPINI1, COLEC12, ARHGDIA, HEBP1, L1CAM, LY6H, ART3, EPHB1, CD109, ACYP2, TNR, CLSTN2, JAG2, CNTN5, CTSD, LMAN1, CLEC11A, PRKAR1A, PDGFD, B3GAT3, MDK, GRIA2, ADGRG6, TNFRSF11B, PLXNB3, ATP1A2, PLOD1, CHRD, S100A6, IDH1, RECK, PLIN3, TUBA1B, CPN1, SIRPB1, RMDN3, BSG, TJP1, GALNT13, CDHR1, TPM1, MILR1, ADGRG5, CFH, CDH9, ATP6AP2, FRZB, COL26A1, VWF, LY86, NXPH3, CPZ, BMPR2, SEMA4F, SERPINA10, ITIH3, PITHD1, RCN2, APOA4, ENG, EHD1, NHERF1, AMPH, IGF1, CILP2, BMP4, DDAH2, LYVE1, RNF112, CNDP1, CBLN2, GGH, SERPINE1, IL6ST, IL6R, EFHD1, DHH, DDB1, ADA2, CNNM2, SSC5D, ENO1, TAC1, NRP2, ANPEP, CCK, KLK10, B4GAT1, CYTL1, PLXDC2, PLG, IDUA, ENTPD4, RTN1, NTM, EGFR, UBE2N, CPXM2, PCDHB9, NPW, ADAM17, EEF1A1, C1GALT1, MYRF, TNFRSF6B, RTBDN, NTS, TMED7-TICAM2, PODXL2, CDC37, SELENOM, SHH, DIPK1C, IL27RA, KIAA0319, NEFM, DCBLD2, EPHA4, CDHR5, FGFR3, SEMA4C, FAS, ANGPTL1, B3GAT1, GRID2, PTPRT, MMRN1, AKR1A1, EXT1, MAN2B2, UBL3, CBR1, PF4V1, DSG1, APOH, CYCS, MAPRE1, BMP7, LILRA3, FRRS1L, NID1, PLAUR, OLFM2, ACE, CDH3, KIAA1549L, ST6GAL2, HLA-DMA, COL21A1, TAFA4, SUSD6, ALB, KRT1, VCP, ENDOD1, DGCR2, MASP2, CNR1, KRT14, STX7, SERPINB6, SHBG, LYPD6B, ARL8A, CDH23, GSR, CRKL, VCAN, CARTPT, NSF, NELL2, KLK6, PAM, UGP2, SEMA6B, MSN, CXCL12, PPP1R1C, IL18BP, SFTPD, SPON2, LAMC3, ABHD14A-ACY1, LGALS3BP, EMILIN2, RARRES2, FBLN5, CTSC, STX8, PARK7, MMP28, COL3A1, CCL18, DCN, LDHB, CORO1B, ALDOB, PECAM1, POSTN, EGFLAM, OSMR, SELENOF, SPOCK1, RNASE4, CD59, NCAM2, SYN1, THY1, LTBP2, OSTM1, XPNPEP1, ISM2, COLEC11, SPRING1, PRKCSH, TMED9, MPST, CCDC134, CSMD2, MIF, LINGO2, ITGB1, ADAM10, AZGP1, TNFRSF8, LRP8, PSMA7, PLXNC1, ARHGDIB, ERLEC1, CDH7, PEPD, ABCA2, CACNA2D2, CNTN6, FUT8, ATP1A1, MPZL1, SFRP4, ACAA1, NDRG2, NDRG1, EFNA5, ADAMTS4, RAB14, HSPB1, YWHAG, PPP5C, DSCAML1, POFUT4, XYLT2, MYOC, RNF149, SUSD2, DLG4, AGRP, CHPF, SDC4, FXYD6, NECTIN1, GLDN, PPBP, ST8SIA4, PLXNA1, CFL1, CACYBP, WNT4, SBSN, NEFH, PRDX1, SPOCK2, EMILIN3, PRRT2, WIF1, TOLLIP, IDS, HSP90AB1, OAF, NAGA, PGK1, PGAM2, SLC38A10, LAYN, GALNT10, STC2, BLVRB, P4HB, CAPZA2, EML2, GALNT1, GPNMB, ERBB3, ISLR2, CLEC14A, AKAP12, CRIP1, FCN3, REG1A, QPCTL, HGFAC, DSG2, H6PD, HSPA4, CPB2, ATRNL1, MTSS2, PCDH18, INAFM1, RTN4, NAPA, KRT5, VWA7, UNC5B, FBN2, CHRDL2, MGAT5, ACTN1, APOL1, PFN1, S100A4, GHRL, KIAA0319L, NBR1, VNN1, SDC2, THBS3, C1QB, NCAN, CD55, MEGF10, NELL1, HSPA5, DNAJB11, UFM1, ESM1, PSMB7, IGF2R, PTPRK, RIC3, SUCO, GLOD4, DSCAM, PREP, FABP5, C11orf87, GFRA1, COL6A3, FABP6, CFHR4, RAD23A, JAM2, ESD, RCN1, DPP6, EDNRB, RANBP1, ITM2A, MDGA1, ATF6, TNC, MMP2, DLK2, KIT, SLC1A3, SORL1, PSMA1, FEN1, WSCD1, GPC5, DNAJA2, ATRN, DSTN, SPTA1, SRPX, PDGFRA, FGF3, ST8SIA3, LAIR2, SYNJ2BP-COX16, SEMA4G, APLP1, F5, NAXE, SNX12, IGSF8, EPHA5, ADAM11, IMPA1, TENM2, LGMN, HRG, DCBLD1, IGFBP5, MGAT4A, HAPLN3, MAN2B1, ADPGK, GRN, MYG1, NDST1, GNPTG, NLGN4X, TIMP1, COL5A2, PDGFRB, EEF1G, HEXA, SYT11, ATOX1, TGFB2, PCDH9, LRP2, SLC39A12, GREM2, FBLN1, CRABP1, NXPH1, PVR, B4GALNT4, ADAMTSL3, HDHD2, PYGB, C1QTNF5, NSFL1C, CD74, CDH10, CD84, GFAP, RGMB, CDC42, TNN, CZIB, SCN3B, CFL2, EIF5AL1, C1QL3, CCN5, FKBP9, LMAN2, GRB2, CAB39L, SNAP25, KDR, PON1, MYL9, HYOU1, ARL3, MCAM, RNF167, CHST10, SH3BGRL, EFCAB14, PTGDS, S100A1, TPM3, SEMA4A, GCSH, BOLA2, EFEMP2, PRCP, RAD23B, ANXA1, HMCN1, ABHD14B, ISLR, CDV3, SERPING1, PRELP, PZP, CLU, SLC22A17, STX1B, ARSA, ADAM28, LDLRAD3, ANTXR1, CPD, HLA-DRA, SEZ6L, NICOL1, CTRB1, COL18A1, TF, VSIG4, PCDHGA7, PLOD3, TGM4, CANT1, TRH, GDA, CST6, UBA1, HBG1, FJX1, DMTN, PDE3A, PCDHA6, WARS1, CNTN4, MFAP2, C6, HSP90AA1, HLA-C, NUDC, MAP2K2, KRT10, MET, HLA-A, CST3, RAB4B, YIPF3, EMC7, RNPEP, CRLF1, PAMR1, PENK, MT3, PAFAH1B1, C1orf56, UQCC4, GNPDA2, MMRN2, RTN4R, SIRPA, METRNL, H3-3A, WSCD2, ALKAL2, VMO1, FLRT3, SDK2, NRXN1, ADGRB1, CTSH, STAU1, LIFR, ATP1B1, COA3, C1QL1, PDGFC, CAMK2G, CAP2, YWHAE, DPP3, WDR1, LGI1, GANAB, LZIC, VPS29, UQCC3, XYLT1, ADGRL2, B4GALT4, SCRG1, EPHA7, CFHR5, PDIA6, DSC2, HP, SEMA3A, NFASC, MDH1, CALB2, GNG12, PLA1A, DSC3, PCSK1, PKDCC, ARMH4, CD177, NBL1, MRC1, PRSS3, H1-3, CXCL16, C8A, SLC5A5, TENM3, SPINT1, BKGD, LAMP5, TAFA5, RBP1, SRI, CKMT1A, FAM20C, LUM, ALPL, CPM, TGFBI, CRELD1, BMP8B, SUMO2, YWHAQ, MFGE8, CD200, OSCAR, BMP6, PTPRJ, DBI, CRH, PDCD5, RXYLT1, ENPP2, EPHA10, SLC1A2, PACSIN1, ASGR2, UBQLN2, TIMP4, EGFL8, TMEM132E, TTR, FGFRL1, FTH1, NUDT3, VLDLR, SPRN, PLS3, TXNDC17, LCN2, HABP2, AP2A2, SEMA3E, MERTK, SCUBE3, ADIPOQ, MXRA7, PDYN, CRISP3, GSTP1, MARCO, MB, MAN1C1, SLC4A1, EPHB2, NOTCH3, APOC2, NAGPA, SYT2, TWF1, ERAP1, AHSG, PILRA, GPR37L1, ADGRG1, MIA3, COL11A1, F7, PDXP, ITGB2, SST, ARPC5, CA2, HBD, PIK3IP1, EPCIP, CACNA2D3, MAN2A2, SERINC1, CDH1, PXDN, PANX2, MMP16, PBXIP1, GALNT16, FGFR1, CRELD2, AQP4, FAIM2, INHBA, LRP6, PDGFA, CX3CL1, CNTN3, PTPRM, SCG5, SBSPON, SGCE, PXYLP1, DNAJC3, DPT, S100A9, CD9, GSTM3, SCN4B, UBE2D2, LSAMP, NRSN2, BGN, LFNG, VIT, LRP1B, APP, JAML, H2BC21, NPNT, SEMA3C, ADGRB3, CD83, B3GNT2, EIF4B, BACE1, PTPRR, ESAM, MANEAL, LUZP2, CD93, ATP2B2, GSTO1, TINAGL1, STAB1, NAPB, AP2B1, PLXNA2, NRN1, PCDH8, LRFN2, ERMN, MFAP5, SLC25A6, SVEP1, HIBADH, B4GALNT1, COL1A2, ASAH2, FSTL5, CD99, PTPRF, THSD7A, ANXA6, PEBP1, CMBL, NUCB1, EFNA1, ITFG1, LMTK3, SAA2-SAA4, NPTN, FN1, COL5A3, GALNT17, CHST7, SRGN, PODN, CSTB, GBP4, ENOPH1, ATP1A3, GKN1, GLB1L, BPNT2, EHBP1L1, LTF, CBLN4, PCDH1, KRT81, PDLIM5, C1QTNF4, LRRC4B, PAPLN, SLITRK5, MINPP1, SPOCK3, VTN, PDGFB, NIF3L1, ZNF605, CD8A, ARL8B, CRHBP, DDR2, PON2, SAA1, TPD52, CFHR3, FMOD, CDH22, C1QC, TLL1, AMY2A, LRTM2, PNP, EDA2R, OSTF1, RELT, LRP1, SEMA3F, LRP4, LRFN5, XXYLT1, AJAP1, IGFBPL1, FIBIN, AXL, UNC5C, MMP14, FKBP1A, ACP6, ICOSLG, TGFBR1, GSN, MSLN, SEMA3D, KCNQ2, CLIC1, LTBP3, WFDC1, FUCA1, IGFBP4, MANF, FCGBP, CLMP, PRG4, PCDH19, CTHRC1, CALY, EPHB6, KRTDAP, PCDHGB7, CHGA, FAT2, NLGN3, TXNDC5, NECTIN3, TMED3, VCAM1, OGN, FREM2, ABI3BP, CA3, ENPP5, MATN2, ATF6B, ATP6AP1, KRT6A, NCSTN, PYM1, AGA, MANBA, TM9SF2, RAB10, TNFRSF19, MDGA2, UBE2V2, C4A, FGFR2, TMSB4X, C4BPB, IGFBP3, PRDX3, ADCYAP1, ATIC, LDLR, CAND1, PDGFRL, B4GALT3, CEND1, CBLN1, GRIA4, ANXA2, TMED2, ITIH1, ST8SIA5, ASPN, VSNL1, SCG2, RTN4RL1, PSAP, MIEN1, PRSS2, BAMBI, TPBG, PNOC, ARSG, PODXL, IDH2, B3GALNT1, CUTA, CST1, DRAXIN, TENM1, CHST3, PCDHA4, ANGPTL4, TFPI, NME3, TWSG1, SORCS2, FERMT3, OLFML2B, TM9SF3, CD300A, KRT16, APMAP, PTHLH, GLTP, PRDX6, GALNT5, CDC42EP4, STAM, KCNJ9, TPP1, PROC, PDIA3, TAGLN, STX12, FLRT2, EPHA6, TAC3, PSMA4, CCDC126, EBI3, NIT2, B4GALT5, CHRDL1, TUBB, CHI3L2, IGFBP7, MARCKSL1, SULF1, TIE1, BASP1, LAMA5, ADGRB2, HS6ST3, GOLM1, MIA, TOR1B, ACAN, THBS2, ELFN2, MT1E, PGD, ST6GALNAC1, DAG1, JAG1, FSCN1, MAN1A1, INHBC, IGLON5, AP1B1, PPP1R14A, NMB, MBP, TYMP, GMFB, SERPINF1, TNFRSF21, TMEM59, ADAMTSL2, SLPI, CDH8, MAT2A, POFUT1, SDC1, B4GALT1, CNTFR, AMY2B, OLFM1, GIMAP4, ISM1, ITM2C, DLD, PCDHGC5, NRG3, FNDC1, PCDH10, ST6GAL1, CHST15, MFAP4, NOTCH1, FOLR2, RPH3A, COL15A1, NDRG4, LINGO1, DNM1, TGFB1, HACD3, GFRA2, HPR, RPLP2, POMK, LAMA2, B3GNT9, ENO2, CALM3, PTPRC, PRRG1, TPD52L2, FDPS, CDH4, INHBB, LRIG2, BLMH, CCER2, PLTP, TPST1, AKR1C3, PCDH7, LRP11, WBP2, ORM2, NOMO2, CTSA, PPT1, NOTCH2NLC, SF3A1, AHCY, HTRA1, GDI1, PPIC, ARSB, ECM2, BCHE, CAT, SERPINA2, CA11, THBS1, NRP1, RGMA, SELENOP, MYH9, CAMK2B, THBS4, CYP21A2, ADGRA3, PLEKHB1, ADGRL3, GNPTAB, GAA, CADM2, EXT2, QPCT, GM2A, HPRT1, CAPZB, SFN, SPP1, FGA, LAMC1, PIANP, CPE, AGRN, LPL, FABP1, CTSF, UROD, CLN5, GPR158, SEMA3B, CTSS, TMEM130, LTBP1, KREMEN1, METTL21A, CSF2RA, ST6GALNAC5, CSRP1, TPM4, BPNT1, CCN3, COPS7A, GPI, CD320, SCN1B, CDH20, CA14, LSR, SV2C, DPEP2, TLL2, LINGO3, FAM177A1, TNFRSF14, CHST12, DCHS1, LY96, HYAL1, PIGR, RAB4A, NEBL, AKAP5, PAPPA2, ECRG4, PDIA4, CD47, CRP, NSG1, NXPH4, FCGR2A, CD58, F11, CD14, RGN, POMC, DLST, CD99L2, PCYOX1, CA12, TMEM132A, PLA2R1, PCSK1N, UFD1, THBD, JUP, UFC1, GALNT15, OGFOD3, LECT2, LILRB4, PTPRZ1, HEBP2, DCC, NRXN3, PKM, PROZ, VIM, SKP1, AVP, LYNX1, NLGN1, DDR1, ABAT, MANSC1, SLITRK4, BCAM, PRKAR1B, CALD1, MATN3, CNTN2, SCAP, LTA4H, NEDD8-MDP1, HEPACAM, LEAP2, GPC6, HMCN2, CHST8, HS6ST2, HBA1, ANGPTL2, CRISP2, CADM1, B4GALT2, IL1RAPL1, C16orf89, SERPINB1, PRNP, CPA2, MPI, DISP3, DEFA4, TIMP3, AEBP1, HLA-B, KLKB1, ST13, CNPY4, FZD1, CDC50A, VWA1, BTD, DPYSL3, PLXNB1, CCL21, NEU1, MXRA5, TRIM2, METRN, PCDHGA10, PCBP2, CNTN1, CCL14, EPHB3, PVALB, NTRK2, VWC2, FBLN7, PCDHGA9, GAPDH, CLEC7A, PTPRS, SERPINE2, TNFSF12, RBBP9, OLFML2A, PCDHGC4, GPIHBP1, CACHD1, MXRA8, ADAM22, SDK1, TNFSF13B, HSPA8, WNT6, GDF10, UBC, PGLYRP2, GNS, DSC1, PSMB3, SUMF2, GFRA3, PLXNA3, TNXB, SLITRK1, SELENBP1, NUCLEOLIN, CHIT1, A4GALT, RAP2A, NDNF, CXADR, CLSTN1, CD81, MFRP, OMG, TXN, PSMA2, LRRN1, CPA4, TBCA, NETO2, SYT7, PCDHGB2, CENPF, KNG1, NPTXR, HLA-DRB5, GIP, CDH19, GNPDA1, BOC, SFRP2, HSPA1B, BMP1, GALNS, LRG1, VIP, TMEFF2, TPT1, TENM4, PITPNA, PCDHGC3, MLEC, NPTX2, NRCAM, H2AC20, ASTN1, NRXN2, FAM3C, ELN, CALML5, ASAH1, PTPRN2, FAT1, PON3, LNPEP, CLTC, C3, S100A11, POLE, CRIM1, CDH2, RNASET2, ITIH5, SIGLEC14, GGT7, NDST4, FAM234B, LGALS1, PGAM1, SEMA5A, SLIT2, CCL15, SHISA5, SGSH, CTSB, WNT5A, PDXK, CPQ, ENTPD6, GPLD1, C11orf68, TMEM25, RFNG, ERBB4, SMPD1, CHADL, C1QTNF1, ERP44, SPINK6, EDN3, ASPRV1, CTSL, EFNB2, CNPY3, MGAT1, CD163, MYH11, GPC4, HAVCR2, DUSP3, SERPINA6, KIRREL3, LRPAP1, CD209, C12orf76, MASP1, TMPRSS5, GNAS, GLO1, POFUT3, GINM1, NALF1, SOD3, S100A13, SYT1, TSKU, FAH, LY75, C2, PYCARD, ADH5, CHAD, FETUB, AHNAK, YME1L1, CSPG4, PGM1, NEGR1, FLRT1, EFNB1, CSF1R, IRX5, MT2A, EXTL1, HEPH, PTGES3, CDH5, KL, TIMP2, B3GNT8, LCP1, DNASE2, SPINK1, GASK1A, ADAM15, NTRK3, LRIG1, PI15, GAP43, TLN1, GNRH1, UBE2L3, LHPP, ACTG2, PLEC, HK1, FLNA, POFUT2, UCHL1, PEBP4, APOC1, SCG3, PRRT1, SARAF, CREG1, CRIP2, CALCA, EMILIN1, COL5A1, PTK7, ADIRF, ERFE, CALR, F13A1, MEGF9, ADCYAP1R1, SPINK5, ACVR1B, WFIKKN2, PROCR, C9, CA4, NT5E, ANGPTL3, TGOLN2, CFHR1, FHL1, STC1, OXR1, PRL, FAM174A, CSMD3, SCUBE2, IGLL5, PTMA, BRINP1, SULF2, GRP, GDF11, AKAP9, LGALS7, APOA1, PTN, HSPG2, INAFM2, SORCS3, FAM3A, S100B, ANXA5, H4C1, COL1A1, BMP5, KRT2, ST6GALNAC2, TMEM59L, AK1, GPX3, ECM1, NAMPT, ZNF648, VAT1L, SMPDL3A, CPLX2, FUCA2, GALNT6, DTD1, CD46, CFP, BSCL2, SCIN, BPGM, FKBP2, TPPP3, EPB41L2, LIPA, TXNDC15, CNDP2, FCGRT, CD248, ACP2, FN3KRP, CDH6, PPP3CA, MAG, NUCB2, SEC23IP, CNTNAP3, PRSS23, FAT3, FIBCD1, ALDH1A1, C1orf21, CTSZ, ENSA, SHISA7, CCDC80, EXTL2, PDCD6, PCSK6, GSTM2, DDT, SDHA, FBLN2, SERPINA3, C1S, IFNAR2, THSD4, BDNF, MTPN, DMKN, CHGB, SCRN1, AHSA1, PLD4, LAMB1, CAMK2D, EPDR1, SEL1L, DBNL, LASP1, RAB6B, FKRP, FAM171A1, PCDHGB4, SCGB1A1, BTN2A2, HEXB, HSPE1, ULBP2, ICAM5, NUDT5, CYRIB, PPIA, AARS1, PGLS, CNTNAP4, PLXND1, CLUL1, ARF3, MSTN, TMX3, GCNT2, C7, PCSK9, IL1RAP, MRC2, DPP7, APOD, WFDC2, CAPG, PI16, ACO2, FAM234A, KLK11, CHL1, ROR1, TNFRSF12A, PCDH12, GALM, FSTL1, DPYSL2, TNFRSF11A, CD38, ACO1, SCN2B, PDCD1LG2, LDLRAD2, MELTF, AKR1B1, ADAMTSL1, SNED1, HSPD1, CHST1, GLUL, QSOX2, ORM1, KRT9, GUCA2A, CD44, CDH15, HSPB6, MGP, PROS1, ADAMTS2, MTUS2, OLFML1, AQP1, ROBO1, TUBB6, TMEM132D, CFI, PRDX2, PHB2, SLITRK6, AP2A1, MMP17, KLK7, FZD7, PCDHB15, CUEDC2, HLA-DPA1, DDRGK1, CHSY3, LYPD1, SLITRK2, FCGR3A, AOC3, ITIH4, RETREG2, ADAMTS3, ANK1, F12, VASN, NCR3LG1, PLEKHB2, VSTM2B, SUSD5, CFHR2, DSP, ZFPL1, SIGLEC9, APOB, TMED4, ZP2, SPARCL1, MMP24, MESD, SQSTM1, CRYM, SLC23A2, SHISA6, GPC1, TXNRD1, LAMP1, NEFL, VWC2L, NECTIN2, FLNC, POMGNT1, TFRC, ADGRL1, ST3GAL4, PCMT1, SELL, APOC3, CPN2, CADPS, CRTAC1, GLB1, NETO1, NCAM1, SERPINA1, APOF, ITM2B, C1RL, EMC1, GLCE, CNN3, STMN1, PRG2, BCAN, IGFBP6, IGFBP1, TAFA3, CALB1, IGSF21, NDST2, HAPLN4, PCDH17, PLXDC1, FGFBP2, GDI2, GGCT, ACYP1, TXNDC12, CADM3, ACP1, FZD3, PSMB5, ENPP4, MPZ, ALDOC, F3, IL1R1, ICAM2, LRRTM2, MAPT, GC, C8B, RNASE2, SLC6A1, NPC1, SEMA6C, GBA1, NPTX1, PTX3, CFD, IL13RA1, CAST, SERPINF2, PTGR2, ST8SIA1, CHST6, KCNE5, GORASP2, ACHE, SPTB, EDIL3, NRGN, UNC5D, CPB1, FUT1, MARCKS, COL4A2, SFTPB, SNCA, MYDGF, PCOLCE, GASK1B, AAMDC, GPR37, GGT5, DNASE1, TGFBR3, TWF2, PRRT3, PSMB1, GXYLT1, MRPL33, CAB39, CLIC6, CKB, PLXNA4, PLXNB2, NID2, FURIN, MOXD1, AFM, SIAE, NEO1, NPDC1, OLFML3, TNFRSF1B, FABP4, ENO3, ABHD14A, ANGPTL7, ERGIC3, SCARF1, NTNG2, ITGA1, TRIM3, APCS, APLP2, NRN1L, FOLR1, MYL6, SLURP2, EFNB3, HHIP, SDCBP, QSOX1, FCGR3B, RDX, LBP, SEMA4B, ASTN2, SORCS1, ITPKB, PGLYRP1, YWHAZ, SLC3A2, YWHAH, TPD52L1, TKT, ITGAM, C8G, VAMP2, PKD1, SDF4, LPA, FNDC9, RNH1, GALNT18, LAMA3, RNASE6, CD33, SCN2A, IMPG2, RELN, SNCB, PTTG1IP, NME1-NME2, ITIH2, PCDHB8, SHISA4, PEDS1-UBE2V1, GOT1, EMC10, DCD, PTPRD, TREM2, TCN2, GLG1, NDUFV2, CA10, COL12A1, CNP, EVL, CSMD1, PPIB, JPT1, TMEM132C, CHST14, MANEA, QDPR, NPPA, SERPIND1, GALNT11, HLA-DRB1, KCTD12, LILRA2, CDH11, GALC, LOX, MAMDC2, CMPK1, MBL2, DKK3, CGREF1, NPPC, IFI30, SPESP1, FSTL4, NLGN2, BMP3, ASL, SPINT2, ICAM1, RAN, RAB1A, MGAT2, UBE2I, GSS, CETP, SUGT1, CELSR2, NAGLU, CRYAB, C1QA, TAFA1, CPVL, CPAMD8, SLC39A10, COMP, LEFTY2, LEP, GALNT7, BLVRA, TGFA, GAS1, OS9, OMD, IGSF9B, AGT, GPR180, YWHAB, GABARAPL2, VAPA, ADAM23, ALDH9A1, NUTF2, SEMA4D, MAN2A1, PLA2G7, OXT, CPLX1, VCL, FAM20B, ATP1B2, PAFAH1B3, CANX, AMBP, RNF13, ERAP2, BST1, LDHA, HNF4A, C1GALT1C1, PTPRU, PSME1, CTBS, A1BG, HAGH, CLEC3B, TRHDE, NOTCH2, CILP, LRP12, TRIL, TPI1, TAFA2, ACTB, VSTM2A, ACTR2, ARPC2, FGB, ITGBL1, ADM, CERS2, FABP3, EIF4G3, CBR3, RBP3, CLSTN3, IGFALS, FSTL3, RAP1B, DDAH1, BAX, COLEC10, STMN3, ERVMER34-1, KITLG, HBEGF, FABP7, RPN1, DIPK2B, COTL1, F2, CCDC3, MOG, CLIC4, MEGF8, SLITRK3, IGFBP2, HSPA13, SLC12A2, ADAM12, GALNT2, GSTM1, CRB2, COL14A1, TNFSF12-TNFSF13, CACNA2D1, COL6A2, SERPINA5, ASPH, HNRNPK, ALDOA, COL28A1, HCRT, ADAM9, FTL, ACTN4, PPP3R1, CNTNAP2, SUMF1, GAL3ST3, EIF2AK3, SCPEP1, EFEMP1, GDF15, SEZ6L2, NAXD, CADM4, IGF2, LGALS3, GOT2, SOD1, HAMP, DPP10, NGFR, DBH, FXYD1, IGSF1, CDH13, MGAT3, PTPRG, ERLIN2
Column: 12014_2024_9507_MOESM2_ESM.xlsx-Batch7-Gene_Symbol

Paper: PMC11437921 (part 7 of 14)
